Paper: PMC7146151
Gene lists read by software from the paper's tables and supplementary files (Rummagene). Names were converted to human gene symbols, whatever the organism studied; row order is not kept.

Column: nutrients-12-00634.nxml--Immunological_Compound
Caption: the exception of IL2, IL5, and IL17 that were absent from most milk samples (**Table 6**)  Frequencies of detection of immunological compounds in milk (n = 25) and fecal (n = 28) samples in each group of study: control, colic, cow’s milk protein allergy (CMPA), and proctocolitisMilk(n/N)Innate immunityIL1βIL6IL12IFNγTNFαAcquired immunityIL2IL4IL10IL13IL17ChemokinesIL8MCP1MIP1βHematopoyetic factorsIL5IL7GCSFGMCSF
Genes (12): CCL2, CSF2, CSF3, CXCL8, IL10, IL13, IL17A, IL2, IL4, IL5, IL6, IL7
